Paper: PMC6889534
Source: Rummagene, which extracts columns of genes from supplementary tables. Genes are given as human symbols even where the study used another organism, and not in the table's order.

Column: 12885_2019_Article_6395.nxml--ID; 12885_2019_Article_6395.nxml--Symbol
Caption: A total of 1178 DEmRNAs (666 up-regulated and 51**2**)  Top 10 up- and down-regulated DEmRNAs between luminal-B breast cancer tumor tissues compared with adjacent tissuesS100A7SCG2S100PCXCL10SELLFUT7CXCL9MMP11WT1S100A8AC008763.3FAM47E-STBD1CRYABALDOCSPXPPP1R1AKCNIP2BIVM-ERCC5AK4IRX6
Genes (19): AK4, ALDOC, BIVM-ERCC5, CRYAB, CXCL10, CXCL9, FAM47E-STBD1, FUT7, IRX6, KCNIP2, MMP11, PPP1R1A, S100A7, S100A8, S100P, SCG2, SELL, SPX, WT1
